Gene lists read by software from the paper's tables and supplementary files (Rummagene). Names were converted to human gene symbols, whatever the organism studied; row order is not kept.

Genes (9): CCL8 CYP11A1 CYP11B1 HSD3B1 ITIH4 LILRB4 SPP1 SRD5A2 STAR
Column: 11010_2019_Article_3610.nxml--Gene_symbol
Caption: 0.05. The top five up-regulated and top five down-regulated genes are listed in Table **2**  Top 10 differentially expressed mRNAs in the aorta between ApoE−/− and control miceCYP11B1SRD5A2HSD3B1STARCYP11A1LILRB4CCL8IGKV4-90ITIH4SPP1

Paper: PMC6834762
